Paper: PMC10981878
Source: Rummagene, which extracts columns of genes from supplementary tables. Genes are given as human symbols even where the study used another organism, and not in the table's order.

Column: ndt-20-697.nxml-Table_1-F0
Genes (7): F9 F5 F8 ATP5PF F3 F7 F2
